Paper: PMC10806268 (part 37 of 167)
Source: Rummagene, which extracts columns of genes from supplementary tables. Genes are given as human symbols even where the study used another organism, and not in the table's order.

Column: mmc5.xlsx-h_all_v2022_1_Hs_symbols-Unnamed_110
Genes (1659): A2M, A3GALT2, A4GNT, AATF, ABAT, ABCA1, ABCA12, ABCA2, ABCC8, ABCD2, ABHD17B, ABHD3, ABL1, ABR, ACAA1, ACAD11, ACADM, ACE, ACLY, ACOT7, ACOXL, ACP1, ACSBG2, ACSL3, ACSM4, ACTA1, ACTC1, ACTG1, ACTL9, ACTN1, ACTN4, ACTR10, ACTR1A, ACVRL1, ADAM29, ADAMTS1, ADAMTS18, ADAMTS7, ADCY5, ADCYAP1, ADD2, ADGRL3, ADH6, ADIPOQ, ADIPOR1, ADM2, ADNP, ADRA1B, ADRA2A, AFG2A, AFG3L2, AGAP2, AGAP3, AGFG1, AGO2, AGRN, AGT, AHR, AJAP1, AKAP12, AKAP13, AKAP4, AKR1C1, AKR1C3, ALG5, ALKAL1, ALOX15, ALOX5, ALOX5AP, ALOXE3, ALPL, ALS2CL, ANAPC7, ANGPT2, ANK2, ANK3, ANKRA2, ANKRD13D, ANKRD2, ANKRD23, ANTKMT, ANTXR2, ANXA2, ANXA3, AP1B1, AP3D1, APC, APEX2, APH1A, APLN, APLNR, APOA1, APOL4, AQP1, AQP11, ARG1, ARHGAP15, ARHGAP35, ARHGEF10, ARHGEF19, ARHGEF25, ARHGEF28, ARHGEF39, ARID1A, ARID2, ARID4B, ARL3, ARMC2, ASB5, ASCL4, ASH1L, ATAD5, ATF2, ATF6, ATF7, ATL2, ATOH1, ATP13A2, ATP1A1, ATP1A4, ATP2A1, ATP2A2, ATP2B1, ATP5F1C, ATP5MG, ATP5PF, ATP6V0E1, ATP6V1E1, ATP7B, ATP8A2, ATR, AUNIP, AVPR1A, AVPR2, AXIN2, AXL, B2M, B3GNT9, B9D2, BACE1, BAG3, BBS2, BCL10, BCL2, BCL2L2, BCL3, BCO1, BCO2, BDNF, BHLHA15, BICD2, BICRA, BIN1, BIRC5, BLM, BMAL1, BMP2, BMP6, BMP7, BMP8A, BMX, BOK, BPGM, BPIFA2, BPY2B, BRAF, BRCA2, BRD1, BRINP1, BST1, BST2, BTD, BTG1, BTRC, C1QTNF12, C1QTNF2, C2, C5AR2, C9, C9orf72, CA4, CACHD1, CACNA1A, CACNA1C, CACNA1D, CACNA1S, CALB1, CALCR, CALM3, CALR, CALY, CAMK2A, CAMK2G, CAMSAP2, CANT1, CAPZA2, CARD10, CARD8, CARMIL2, CARTPT, CASK, CASP2, CASP3, CASP9, CASQ2, CATSPER3, CAV1, CAV2, CAV3, CBLIF, CBR1, CCAR2, CCDC117, CCDC87, CCDC88B, CCL13, CCL28, CCL3, CCL3L3, CCN2, CCN3, CCNB1, CCND2, CCNH, CCNT1, CCR1, CCR2, CCR7, CD1B, CD209, CD247, CD28, CD36, CD46, CD47, CD63, CD83, CDC16, CDC25B, CDC26, CDC50A, CDC6, CDC7, CDH1, CDHR4, CDK10, CDK5, CDK5R1, CDKL5, CDON, CDY1B, CENPE, CENPVL2, CENPW, CENPX, CFAP54, CHD2, CHD3, CHD7, CHEK2, CHMP1A, CHMP1B, CHMP2A, CHMP4B, CHMP4C, CHMP7, CHP1, CHPF, CHRFAM7A, CHRNA3, CHRNA4, CHRNA5, CHRNA6, CHRNA7, CHRNB2, CHRNE, CHST15, CHST5, CHST8, CHST9, CIAO2B, CIBAR1, CIRBP, CLASP1, CLDN4, CLDN5, CLDN7, CLEC4D, CLEC4E, CLEC7A, CLIC1, CLN3, CLN8, CLP1, CLRN2, CLTA, CLTC, CLTCL1, CNBP, CNEP1R1, CNGB1, CNIH2, CNKSR2, CNKSR3, CNPY4, COL10A1, COL5A2, COMP, COPE, COPG1, COPS2, COPS5, CORO1C, CPA1, CPB2, CPNE5, CPS1, CPT2, CPXM2, CR1, CR2, CRACR2A, CREB1, CREB3L3, CREBBP, CRH, CRHBP, CRISPLD2, CRY1, CRYGB, CSF1R, CSMD1, CSN1S1, CSNK2A1, CSNK2B, CSPG4, CSRP3, CST11, CSTA, CTBP1, CTIF, CTNNB1, CTTN, CUL2, CUL3, CUL4A, CX3CR1, CXCL1, CXCL10, CXCL6, CXCL8, CXCR1, CYB5A, CYB5D2, CYCS, CYFIP1, CYP11B2, CYP19A1, CYP1B1, CYP26B1, CYP26C1, CYP2C8, CYP39A1, CYP3A7, CYP4F2, CYP7A1, DAAM2, DACT1, DAGLA, DALRD3, DAZ1, DAZ3, DCAF6, DCC, DCLRE1B, DCTN3, DDI1, DDIT4, DDR1, DDX11, DEFA1B, DERL2, DGKD, DGKQ, DHODH, DHPS, DISC1, DLG4, DLX5, DMRT3, DMTN, DNAH2, DNAI7, DNAJA3, DNASE1L1, DNASE1L3, DNMT3A, DNMT3B, DOCK1, DOT1L, DPF3, DPM3, DPP4, DPP6, DPYS, DRD1, DRD3, DRD4, DRG2, DSCAM, DSG1, DSP, DUSP10, DUSP16, DUSP19, DUSP22, DUT, DYDC1, DYNC1I2, DYNC1LI1, DYNLT1, DYRK4, E2F1, E2F4, EBF1, EDN1, EDNRB, EEF1A2, EEF1D, EFNA3, EFNB2, EGF, EGFR, EGR1, EGR3, EHMT1, EHMT2, EIF2AK2, EIF2B2, EIF3J, EIF4E, EIF4EBP2, ELANE, ELAVL1, ELK1, EMC6, EML3, EMX1, ENDOG, ENG, ENOX1, ENTR1, EP300, EPAS1, EPDR1, EPG5, EPHA1, EPHA3, EPHB1, EPHB2, EPHB3, EPO, EPX, ERAP1, ERBB4, ERCC5, ERCC6, ERFE, ERGIC3, ERN1, ESPL1, ESYT2, ETF1, ETNK1, EXOC7, EXOSC1, EXOSC10, EXOSC2, EXOSC3, EXT1, EZH2, EZR, F10, F5, F9, FABP3, FABP4, FADS1, FAM161B, FANCD2, FBLN2, FBXO4, FBXO44, FBXO6, FBXW7, FCER1G, FCGRT, FCN1, FCN2, FDXR, FER, FERMT2, FES, FEZ1, FFAR1, FGA, FGF1, FGF10, FGF11, FGF17, FGF18, FGF2, FGF21, FGF23, FGF6, FGF9, FGFR1, FGFR2, FGL2, FH, FHIT, FHL1, FKBP15, FKBP5, FLNC, FLOT2, FLRT1, FMNL2, FMO1, FMOD, FN1, FOLR1, FOXA1, FOXC2, FOXJ2, FOXN3, FOXO3, FOXP1, FOXP4, FREM1, FTL, FUT3, FUT8, FXYD6, FYCO1, FYN, FZD4, FZD5, FZD6, G0S2, GAB2, GABBR1, GABRA5, GABRB3, GABRQ, GABRR2, GAS6, GATA1, GATA2, GATA3, GATA6, GBP1, GCDH, GDF15, GFRA1, GFRA2, GHITM, GHRH, GHRHR, GHRL, GIP, GKN1, GLI1, GLI2, GLMN, GLRA3, GLYCTK, GNA12, GNAI1, GNAI2, GNAS, GNAT1, GNAT2, GNGT2, GNMT, GOLGA2, GOLGA8M, GOT1, GPAA1, GPAT4, GPC3, GPD1L, GPER1, GPI, GPR18, GPR55, GPR65, GRAMD2A, GRB2, GREM2, GRIA1, GRIA2, GRIK4, GRIK5, GRIN1, GRIN2C, GRK1, GRK5, GRK7, GRM6, GSK3A, GSK3B, GSS, GSTO1, GSTP1, GTF2H2, GZMB, H1-5, H2AC14, H2AC18, H2AC19, H2BC1, H2BC10, H2BC12L, H2BC14, H2BC26, H2BC4, H2BC7, H3-3B, H3-4, H3-5, H3C12, H3C2, H3C3, H3C8, H4C1, H4C13, H4C14, H4C4, H4C6, H4C9, HAS2, HAVCR2, HBA1, HBEGF, HCAR2, HDAC1, HDAC10, HES1, HES5, HEXB, HEXIM2, HEY1, HFE, HGF, HHEX, HK2, HLA-DPB1, HLA-DQB2, HLA-DRB4, HLA-DRB5, HMGA2, HMGB1, HNRNPAB, HOGA1, HOXA11, HOXA13, HOXB2, HRAS, HS2ST1, HSD3B7, HSF1, HSP90AA1, HSPA1B, HSPA4, HSPA5, HSPE1, HTR2B, HTR4, HTR5A, HTRA1, HYAL1, ID4, IDE, IDH1, IDI1, IFI44L, IFIH1, IFNA1, IFNA10, IFNA14, IFNA2, IFNA6, IFNGR1, IFNGR2, IFT122, IFT38, IFT46, IFT54, IGF1R, IGF2BP1, IGFBP3, IHO1, IK, IL10, IL12A, IL13RA1, IL17RA, IL18R1, IL2, IL20RA, IL20RB, IL21, IL23A, IL23R, IL31RA, IL36B, IL4, IL4R, IL6, IL6R, IL6ST, IMMP2L, ING4, INHBB, INO80C, INPP4B, INPP5B, INPP5K, INS, INSIG1, INSIG2, INSR, INTS1, IPO9, IRAK1, IRF4, ISG20L2, ISY1, ITGA2, ITGA3, ITGA8, ITGB1, ITGB2, ITGBL1, ITIH2, ITPKA, ITSN1, IVD, JAG2, JAK1, JARID2, JHY, JMJD1C, JMJD6, JTB, JUN, JUNB, JUND, JUP, KANK1, KAT6A, KAT7, KCNAB3, KCNC1, KCNE4, KCNF1, KCNG2, KCNH3, KCNIP2, KCNIP4, KCNJ13, KCNJ14, KCNJ5, KCNK2, KCNK9, KCNRG, KCNU1, KDM3A, KDM4B, KHDC4, KIDINS220, KIF19, KIF20B, KIF25, KIF2C, KIFAP3, KLC1, KLHL18, KLK7, KLRC2, KMT2E, KRAS, KRIT1, KRT5, KRTAP10-9, KRTAP17-1, KYAT1, L1CAM, LAG3, LAMB3, LAMTOR1, LCLAT1, LCN1, LCP2, LDB2, LDLRAP1, LEP, LEPR, LGALS9, LGR4, LHB, LHX3, LHX8, LILRB1, LIMA1, LIMK1, LIN7A, LIN7C, LMOD3, LOC102723407, LOC102724971, LPAR1, LPXN, LRP4, LRP5, LRP6, LRRC15, LRRC26, LRRC32, LRRC41, LRRC8B, LRRC8D, LRRTM2, LRTM1, LSM11, LTBP2, LTBP3, LTBR, LTF, LUZP1, LY6K, LYN, MAFA, MAGI2, MAGOHB, MAJIN, MALSU1, MALT1, MAP1B, MAP2K2, MAP2K4, MAP4K4, MAP6D1, MAP9, MAPK14, MAPK6, MAPK8, MAPK8IP3, MAPK9, MAPT, MARK2, MARVELD3, MAST2, MATN1, MAZ, MBD2, MBOAT7, MC4R, MCM4, MCM6, MCM7, MCOLN3, MDK, ME1, MECP2, MED1, MED24, MEF2D, MEIKIN, MEN1, MEOX2, MEPCE, METTL21C, METTL4, MGAT2, MGP, MGST2, MGST3, MID2, MIEF1, MIEF2, MIF, MIMS2, MIP, MIS12, MIS18A, MLLT11, MMAA, MMP10, MMP14, MMP2, MPC2, MPHOSPH8, MPO, MPRIP, MPV17L2, MPZ, MRPS12, MST1R, MT-CO2, MT-ND2, MT-ND6, MT1HL1, MT3, MTCP1, MTERF4, MTG2, MTHFD2L, MTM1, MTMR9, MTOR, MUC19, MUC20, MYB, MYC, MYH6, MYH7, MYL2, MYL6B, MYO10, MYO18B, MYO3B, MYO5B, MYO6, MYOCD, MYOG, N4BP1, NAGLU, NALF2, NAMPT, NANOG, NANOS2, NAV3, NAXE, NBL1, NBN, NBR1, NCBP1, NCEH1, NCOA3, NCOA6, NDRG3, NDRG4, NDUFA12, NDUFA13, NDUFA2, NDUFAB1, NDUFAF2, NDUFB10, NDUFB9, NDUFS8, NEDD4, NEDD4L, NEDD9, NEK10, NEK11, NEK2, NEK7, NEU4, NF2, NFE2L2, NFKB1, NFKB2, NFKBID, NFRKB, NFX1, NGFR, NHERF1, NHLRC1, NINJ1, NIPSNAP2, NISCH, NKIRAS1, NKX2-2, NKX3-1, NLGN3, NLRC5, NLRP12, NLRP2, NME1, NMNAT3, NOL3, NOS1, NOS2, NOTCH1, NOX3, NPHS1, NPLOC4, NPRL3, NPTX1, NR0B2, NR1H4, NR3C1, NR4A1, NRP2, NSD1, NSD2, NSFL1C, NSG1, NT5E, NTF3, NTRK3, NUCKS1, NUDT11, NUDT16, NUDT6, NUF2, NUP54, NUP85, NUPR1, OAS1, OASL, OCRL, OGFOD1, OGG1, OLFM3, OLIG1, OOEP, OPN1SW, OPN4, OPRD1, OPRL1, OR10J5, OR10P1, OR10Q1, OR10S1, OR2A4, OR2AP1, OR5M11, OR5P2, OR6K6, OR6Q1, OR7D2, OR8B12, OR8U3, ORC2, ORC5, ORMDL3, OSBPL6, OSBPL8, OSBPL9, OSMR, OTOP1, OTUD5, OTULIN, OXTR, P2RX4, P2RX7, P2RY1, P2RY12, P2RY4, P2RY6, P3H1, PABPC1, PADI2, PAFAH1B1, PAK1, PAK4, PAPOLA, PARD3, PARD6A, PARP1, PARP10, PARVB, PATL1, PATZ1, PAX3, PAXIP1, PCBP4, PCDHB13, PCDHB3, PCID2, PCLO, PCOLCE2, PCSK1N, PCSK9, PCTP, PDE1B, PDE5A, PDGFC, PDGFRB, PDK2, PDZD7, PEAK1, PELO, PES1, PEX10, PEX5, PEX5L, PF4, PFKFB1, PFKL, PFN1, PFN2, PGAM5, PGC, PGM5, PGR, PHB1, PHETA2, PHGDH, PI4KB, PIK3CG, PIK3R1, PIK3R2, PIM2, PINX1, PIP4K2B, PIWIL2, PJA2, PKD1, PKHD1, PKN2, PKP1, PLA2G2E, PLA2G2F, PLA2G3, PLAC8, PLCB1, PLCG1, PLCZ1, PLD6, PLEC, PLEKHG4B, PLEKHM1, PLG, PLN, PLOD2, PLPPR5, PLS1, PLXNB2, PNKD, PNPLA2, PNPLA3, PNPLA5, PNPT1, POFUT1, POLA1, POLA2, POLG, POLR2J2, POMC, POR, POT1, PP2D1, PPARG, PPHLN1, PPIP5K2, PPP1R13L, PPP1R14A, PPP1R1C, PPP1R9A, PPP1R9B, PPP2CA, PPP2R5D, PPP2R5E, PPP3CA, PPP3CB, PRAME, PRAP1, PRDM14, PRDM16, PRICKLE1, PRKAB1, PRKAB2, PRKACA, PRKAG2, PRKAR1A, PRKCA, PRKCB, PRKCE, PRKCG, PRKD1, PRKD2, PRKN, PRMT8, PRNP, PROX1, PRPF19, PRPF3, PRPF31, PRSS36, PRSS57, PRTG, PRUNE2, PSAP, PSIP1, PSMA1, PSMA6, PSMB11, PSMB4, PSMB6, PSMC1, PSMC5, PSMD10, PSMD9, PTEN, PTGDR2, PTGS2, PTPN1, PTPN2, PTPN22, PTPRJ, PTPRM, PUM1, PVRIG, PXK, PYCARD, PYHIN1, QTRT2, RAB11B, RAB21, RAB27A, RAB3GAP2, RAB6A, RAB9B, RACGAP1, RAD50, RAD51, RAD51B, RAD51C, RAD54L, RAN, RANGAP1, RANGRF, RAP2B, RAPGEF4, RAPGEFL1, RARG, RARS1, RASA3, RASGEF1C, RBBP7, RBBP8, RBM24, RBPJ, RCL1, RCOR1, RDH13, RDX, REG3G, RELN, RER1, RETN, RETSAT, REV3L, RFFL, RGMA, RHNO1, RHOA, RHOQ, RIF1, RIMS2, RIOK3, RIPK2, RIPK3, RIT1, RMDN1, RMDN3, RNASE1, RNASE10, RNASEK, RNASEL, RNF144A, RNF6, RNF8, RPL10A, RPL10L, RPL11, RPL12, RPL15, RPL39L, RPL41, RPL6, RPL8, RPS2, RPS27A, RPS28, RPS3A, RPS4X, RPS4Y2, RPS7, RPUSD3, RRAGA, RRM2B, RRP1B, RSAD2, RSPO1, RSPO2, RTN4, RTP1, RUBCN, RXRA, RYR2, S100A9, SAMTOR, SARNP, SASH3, SASS6, SCG3, SCN1B, SCN5A, SCRIB, SCYGR2, SDC4, SDHAF3, SDHAF4, SDHD, SDK2, SEC11C, SEC23A, SEC24D, SECISBP2, SEMA3D, SEMA3E, SEMA3G, SENP2, SEPTIN5, SERBP1, SERINC3, SERP1, SERPINF1, SFRP2, SGCB, SGK1, SH2D1B, SH3BGRL, SH3RF1, SHC1, SHH, SIAH3, SIK1, SIRT1, SKI, SKP1, SLAIN1, SLAMF1, SLC11A1, SLC11A2, SLC12A5, SLC12A6, SLC16A6, SLC16A8, SLC18A2, SLC1A5, SLC20A2, SLC22A5, SLC22A6, SLC25A19, SLC25A3, SLC25A4, SLC25A46, SLC27A1, SLC27A5, SLC2A13, SLC32A1, SLC39A4, SLC4A1, SLC4A3, SLC4A5, SLC5A10, SLC6A1, SLC6A4, SLC6A7, SLC6A9, SLC7A1, SLC7A11, SLC8A3, SLC9B2, SLCO2B1, SLF2, SLITRK1, SMAD1, SMAD4, SMAD7, SMARCA2, SMARCC1, SMARCD3, SMC3, SMO, SNAI1, SNAI2, SNAP91, SNCAIP, SNIP1, SNRPA1, SNU13, SNX19, SNX6, SOD1, SORD, SOX11, SOX4, SOX9, SPACA9, SPAG16, SPDYA, SPEF1, SPHK2, SPINDOC, SPINK5, SPINT1, SPP1, SPPL3, SPRR2B, SRC, SREBF1, SRF, SRGAP2, SRI, SRSF1, SRSF5, SSH3, SSR1, SSTR5, ST3GAL3, ST6GAL1, ST6GAL2, ST6GALNAC5, ST8SIA5, STAP1, STARD4, STAT1, STEAP2, STIP1, STK3, STK36, STK39, STMN2, STMN3, STMP1, STN1, STOML2, STUB1, STX17, STX4, STX5, SUCLA2, SUCLG2, SULT1A4, SULT1C4, SULT2A1, SULT2B1, SUN2, SUN5, SUPT5H, SYCP1, SYMPK, SYNCRIP, SYNE1, SYNE3, SYNGAP1, SYNPO, SYP, SYT4, SYT6, SYT7, SYTL2, SZT2, TAF8, TAF9, TAF9B, TANC1, TAOK1, TAOK3, TAPBP, TARDBP, TARS2, TARS3, TBC1D24, TBPL1, TBX1, TBX20, TBX4, TBX6, TBXAS1, TCF7, TCF7L2, TDG, TDRD5, TDRD7, TENT4A, TESC, TFAP2A, TFB1M, TFIP11, TFRC, TGFB1, TGFB3, TGFBR1, TH, THAP7, THBD, THBS1, THNSL2, THRAP3, TIRAP, TJP2, TLE3, TLR2, TLR8, TMC8, TMED2, TMEM106A, TMEM150A, TMEM176B, TMEM35A, TMEM65, TMEM9B, TMSB15B, TNF, TNFAIP3, TNFRSF1B, TNFRSF25, TNFRSF9, TNFSF12, TNIK, TNKS2, TNNI1, TNRC6C, TOMM20, TOP2B, TP53, TP53BP2, TPCN1, TPCN2, TPO, TPPP2, TPRN, TPT1, TRAF2, TRAF6, TREM2, TRIM40, TRIM48, TRIM6, TRIM69, TRIM71, TRIT1, TRMT1, TRMT9B, TROAP, TRPM2, TRPM4, TRPM6, TRPV2, TSC2, TSKU, TSLIG3A, TSLP, TSPAN17, TTC14, TTC21B, TTC8, TTK, TTN, TUBA1A, TUBA3D, TUBB1, TUBB6, TUBG1, TUBGCP4, TUFM, TWF1, TWF2, TWIST1, TWNK, TXNL4B, TYMP, U2AF1L4, UBA52, UBC, UBE2B, UBE2J2, UBE2K, UBE2S, UBE3A, UBR2, UBR5, UBXN1, UBXN6, UCP2, UGCG, UGT1A5, UHRF2, UMOD, UNC119, UNC80, UPF3B, UQCRFS1, UQCRH, UROD, USF2, USP17L3, USP18, USP36, USP39, USP53, USP9Y, UTRN, UVRAG, VBP1, VCP, VEGFA, VIRMA, VPS16, VPS37A, VPS4A, VPS54, VSTM4, VSX1, WAS, WDFY3, WDR3, WDR35, WEE1, WNK4, WNT11, WNT2, WNT4, WNT7B, XCL2, XIAP, XIRP2, XK, XKR8, XPO1, XRCC2, XRCC5, YAP1, YTHDC2, YTHDF2, YWHAH, ZBTB7B, ZC3H12A, ZCCHC3, ZDHHC15, ZDHHC21, ZFP36L1, ZFYVE28, ZIC1, ZMYND11, ZNF268, ZNF277, ZNF560, ZNF675, ZNF792, ZYG11B

Column: mmc5.xlsx-h_all_v2022_1_Hs_symbols-Unnamed_111
Genes (1643): A2M, ABCA12, ABCB11, ABCB7, ABCC6, ABHD16A, ABHD17B, ABL1, ABLIM1, ABTB3, ACE, ACMSD, ACOD1, ACP2, ACP5, ACSL4, ACTA2, ACTG1, ACTN2, ACTR1A, ACVR1, ACVR1B, ADCY1, ADCY5, ADCY6, ADCY7, ADCY8, ADCY9, ADI1, ADIPOQ, ADIRF, ADNP2, ADORA1, ADPRH, ADRA1A, ADRA2A, ADRB3, ADRM1, AEN, AGTPBP1, AGTR1, AHR, AK9, AKAP6, AKNA, AKR1C2, AKT1, ALCAM, ALDH3A2, ALDH5A1, ALDOB, ALKBH4, ALMS1, ALOX12, ALOX15B, ALOX5, AMOT, ANAPC5, ANGPT1, ANGPT2, ANK3, ANKRD53, ANKS6, ANXA1, ANXA2, ANXA3, ANXA4, ANXA6, AP1G1, AP3B1, APBA1, APBB2, APEX1, APOA1, APOBEC3G, APOC1, APOL3, APOM, APPL2, APRT, AQP3, AR, ARF4, ARHGAP20, ARHGAP35, ARHGAP4, ARHGAP40, ARHGEF18, ARHGEF40, ARID2, ARL5A, ARV1, ASB6, ASCL1, ASIC5, ASPA, ATCAY, ATF2, ATF6, ATF6B, ATG13, ATG9A, ATP1A1, ATP1A2, ATP1B1, ATP2A2, ATP2B4, ATP5F1B, ATP5MC1, ATP6V0A2, ATP6V0B, ATP6V0D1, ATP6V0E1, ATP6V1F, ATP7A, AURKA, AVPR1B, AXL, B9D2, BAD, BANF1, BAP1, BAX, BBS4, BCAR1, BCAR3, BCCIP, BCHE, BCL10, BCL11A, BCL2, BCL6, BCL9, BECN1, BEST1, BID, BIN1, BIN3, BMERB1, BMI1, BMP10, BMP2K, BMP5, BMP7, BMPR1A, BOD1L1, BPNT2, BPY2C, BRCA1, BRCA2, BRK1, BRSK1, BSCL2, BUB1, C15orf62, C3, C5, C5AR2, C9orf72, CACNA1B, CACNA1H, CACNA1S, CACNA2D1, CACNB4, CACNG5, CACNG8, CACUL1, CALHM1, CALY, CAMKK2, CAND1, CAPN12, CARMIL1, CASK, CASP3, CASP7, CASP8, CAV1, CAV2, CAV3, CBL, CBLN4, CBR1, CBY1, CCBE1, CCDC39, CCL14, CCL24, CCN4, CCNA2, CCND3, CCNF, CCNI, CCNT1, CCR1, CCR5, CCR7, CD14, CD1A, CD1C, CD200, CD209, CD247, CD28, CD34, CD3D, CD3E, CD4, CD63, CD8A, CDC14C, CDC20, CDC23, CDC25C, CDC42SE1, CDK16, CDK5R1, CDK5R2, CDK5RAP3, CDKN2A, CDT1, CEACAM1, CELF3, CELSR2, CELSR3, CENPE, CEP128, CEP131, CEP290, CERCAM, CERKL, CFHR4, CFLAR, CHEK1, CHI3L1, CHID1, CHIT1, CHML, CHMP2A, CHMP3, CHMP7, CHRD, CHRFAM7A, CHRNA2, CHRNA3, CHRNA5, CHRNA7, CHRNA9, CHRNB3, CHRND, CHUK, CIB2, CIDEA, CKS1B, CLASP1, CLASP2, CLDN16, CLDN17, CLDN18, CLDN5, CLEC4G, CLIC2, CLIC4, CLK1, CLN5, CLU, CLXN, CNBD2, CNGB1, CNTN5, COG4, COL2A1, COL4A1, COL4A2, COL8A1, COL8A2, COMMD1, COPS7A, COPS9, COQ3, CORO1C, COX19, COX20, CPEB1, CPLX1, CPOX, CPPED1, CPSF4, CPT1A, CR1, CR1L, CREB1, CREB3L1, CREBBP, CRH, CRHBP, CRY2, CSDC2, CSF1, CSF2, CSK, CSNK2A2, CSPG4, CSRP1, CSTB, CTBP2, CTH, CTLA4, CTNNA1, CTNNA3, CTNNBIP1, CTNND1, CTPS2, CTSS, CTSZ, CTTN, CUL3, CUX2, CXCL12, CXCL9, CYFIP1, CYFIP2, CYP2A13, CYP2C9, CYP2W1, CYP4F3, CYP8B1, DAAM2, DAB1, DACH2, DACT3, DAD1, DAG1, DAGLA, DARS2, DAXX, DAZ2, DAZAP1, DAZL, DBN1, DBNL, DCAF1, DCAF8, DCXR, DDIT4, DDT, DDX1, DEFB1, DEFB104B, DEFB114, DEFB132, DEK, DENND1B, DGAT2, DGCR8, DHCR7, DHFR, DHFR2, DHX36, DHX58, DICER1, DIS3, DLAT, DLG1, DLGAP3, DLK2, DLL1, DLX6, DMPK, DNAH1, DNAH10, DNAH7, DNAJA3, DNAJB1, DNAJC13, DNAJC3, DNAJC7, DNASE1L2, DNM1, DNM3, DNTTIP1, DOC2B, DOCK10, DOCK8, DOK5, DPEP1, DPF1, DPF2, DPP6, DPYSL2, DRC4, DRC9, DRD2, DRD4, DROSHA, DRP2, DSG2, DSN1, DVL1, DYNC1H1, DYNC1LI2, DYNLL2, E2F3, E2F7, ECT2, EDEM1, EDN1, EDN2, EDNRA, EED, EEF1A1, EEF1G, EEF2, EFNA5, EFTUD2, EGFR, EGR3, EHMT2, EIF2B5, EIF4A3, EIF4E, EIF4EBP2, EIF4G1, EIF4G3, ELAVL4, ELOB, ELOVL2, ELOVL3, ELOVL5, ELP6, EMC7, EME2, EML4, ENO1, ENOX2, ENPP4, ENPP6, ENTPD2, EPGN, EPHA1, EPHA2, EPHA3, EPHA4, EPHB2, EPN3, EPO, EPRS1, ERBB3, ERCC1, ERCC2, ERCC6, ERN1, ESM1, ESRP2, ESYT1, ETFBKMT, EXOC6, EXOC8, EXT1, F10, F7, FABP1, FABP5, FADS1, FADS2, FADS3, FAM107A, FAM20C, FARP1, FARP2, FAS, FASTK, FBN1, FBXL14, FBXO4, FBXO7, FBXW11, FBXW7, FCGR1A, FCGR2B, FCN2, FCRL3, FERMT1, FERMT2, FES, FGB, FGF1, FGF10, FGF11, FGF12, FGF18, FGF19, FGF3, FGF4, FGF7, FGFR3, FGR, FITM1, FLCN, FLOT2, FLRT3, FMNL1, FMO2, FMO5, FNTA, FOLR1, FOXA2, FOXG1, FOXL2, FOXO3, FTH1, FURIN, FUT4, FZD4, FZD8, FZD9, G3BP1, G6PC1, G6PD, GABBR1, GABRA6, GABRD, GABRQ, GADD45A, GAL3ST1, GALNS, GALNT4, GAS2L3, GAS6, GATA1, GATA3, GATA4, GATM, GBA2, GBE1, GBX2, GCG, GCGR, GCNT2, GCSAM, GCSH, GDF2, GDF3, GDF6, GFAP, GFER, GFRA3, GHRHR, GHRL, GHSR, GIT1, GJA1, GJB6, GLA, GLI3, GNAI1, GNAI2, GNAI3, GNAT2, GNAZ, GNB3, GNG11, GNG3, GNG5, GNG8, GNGT2, GNL3L, GNRHR, GOLGA4, GOLGA8N, GOT1L1, GOT2, GPLD1, GPR149, GPR20, GPR35, GPR4, GPR62, GPX4, GRB10, GRB2, GRB7, GRHL2, GRIA1, GRIA3, GRIN2D, GRK4, GRM1, GRPEL1, GSC2, GSK3A, GSK3B, GSN, GSR, GSTM2, GTF2H4, GTF2H5, GUCA1A, GYG1, H1-0, H1-10, H1-6, H2AC1, H2AC17, H2AC18, H2AC19, H2AC20, H2AJ, H2BC11, H2BC21, H2BC26, H2BC3, H2BC6, H2BC7, H2BC8, H3C11, H3C3, H3C7, H4C1, H4C11, H4C12, H4C3, H4C7, HAMP, HARS2, HBA2, HBEGF, HCK, HCRTR2, HDAC1, HDAC2, HES5, HEY2, HIC1, HIF1A, HIP1R, HLA-A, HLA-C, HLA-DOA, HLA-DQA1, HLA-DQB1, HLA-DRA, HLA-DRB5, HLA-E, HMGB1, HMOX1, HNRNPM, HOXB3, HOXB7, HOXB9, HPN, HPRT1, HRH4, HROB, HS6ST3, HSD17B10, HSD17B7, HSP90AA1, HSP90AB1, HSPA5, HSPA8, HSPA9, HSPB1, HSPD1, HTATSF1, HTR3C, HTR6, HTRA2, HTRA3, HUS1B, HYAL3, HYAL4, ICMT, ID1, IDE, IDH2, IFI27, IFI44L, IFNA16, IFNA7, IFNB1, IFNG, IFT122, IFT25, IFT80, IGF1, IGF1R, IGFBP4, IGSF1, IL12B, IL13, IL15, IL16, IL17D, IL17F, IL18, IL18R1, IL19, IL1B, IL23A, IL27, IL2RA, IL31RA, IL37, IL4R, IL6, IL6R, IL7, ILK, IMPG1, INAVA, INCENP, INPP5E, INPP5F, INS, INSR, INTU, IQCF1, IQGAP3, IRAK2, IRAK3, IRAK4, IRS4, IST1, ITGA4, ITGB1, ITGB1BP1, ITGB3, ITIH3, ITK, ITLN1, ITPKA, ITPR3, JADE1, JAG1, JAK2, JAK3, JAKMIP1, JDP2, JMJD6, JPH2, JTB, JUP, KALRN, KANK1, KAT7, KATNA1, KCNA5, KCNAB2, KCNC2, KCNE5, KCNG1, KCNH4, KCNH5, KCNH6, KCNIP1, KCNJ12, KCNJ14, KCNJ16, KCNJ8, KCNK3, KCNMA1, KDM1A, KDM4C, KDR, KEAP1, KHDC3L, KIF14, KIF18B, KIF2B, KIF3B, KLC1, KLF4, KLF6, KLHDC3, KLRC3, KLRD1, KLRK1, KMT2A, KRT222, KRT39, KRT6A, KRT6C, KRTAP10-1, KRTAP22-1, KSR1, KYNU, L1CAM, LACTB2, LAMA1, LAMA2, LAMP1, LARP1, LARS1, LCOR, LDLR, LDLRAP1, LEF1, LEMD3, LEP, LILRB4, LIPG, LIPM, LMOD1, LOX, LPA, LRFN2, LRP5, LRRC8A, LRRC8B, LRRTM2, LSM10, LSM11, LTBR, LTK, LUM, LYAR, LYN, LYZL6, MAD2L1BP, MAGT1, MAL2, MALSU1, MAN1B1, MAN2A1, MAP1S, MAP2K1, MAP2K3, MAP3K12, MAP3K7, MAP4K1, MAP6, MAP6D1, MAPK14, MAPK15, MAPK7, MAPK8, MAPK8IP2, MAPK9, MAPKAPK2, MAPRE2, MAPRE3, MARCHF7, MARK1, MARK2, MBOAT2, MBTD1, MCHR1, MCL1, MCM5, MCM7, MCM8, MDFI, MDFIC, MDK, MECP2, MED18, MED19, MED21, MEF2A, MEF2C, MEIOB, MEIOC, MEIS1, METTL14, METTL3, METTL9, MIB2, MICU3, MID1IP1, MIEF2, MIF, MINDY4B, MIOS, MKRN2, MLLT1, MMP11, MMP12, MMP14, MMP9, MMRN1, MNS1, MPL, MPZL1, MRNIP, MRPL14, MRPL49, MSH4, MSL2, MSN, MST1, MSX1, MT-CO3, MT-CYB, MT-ND3, MT3, MTARC1, MTARC2, MTBP, MTCP1, MTERF3, MTHFD2L, MTMR1, MTMR6, MTOR, MTREX, MUC2, MUS81, MVD, MYC, MYF5, MYH3, MYH7, MYH9, MYL12B, MYL2, MYLK3, MYO6, MYO7A, MYRIP, MYSM1, MZB1, NAGK, NAGLU, NAIP, NAPEPLD, NBL1, NCK1, NCKAP1L, NDC1, NDFIP1, NDN, NDUFA3, NDUFB1, NDUFB10, NDUFC1, NDUFS3, NDUFS4, NEDD8, NEDD9, NEK10, NEK7, NEURL1, NEUROD1, NF1, NFE2, NFE2L2, NFKB1, NFKB2, NFKBIA, NFU1, NHS, NINJ1, NKAP, NKX2-6, NKX6-1, NKX6-2, NLGN3, NMB, NME2, NOG, NONO, NOP2, NOS3, NOVA2, NPAP1, NPPC, NPTXR, NPY5R, NR0B1, NR2F1, NR2F2, NRAS, NRCAM, NRG1, NRG3, NRIP1, NRN1L, NRP1, NRP2, NT5E, NTHL1, NTRK1, NTSR1, NUDT12, NUDT15, NUF2, NUMA1, NUMB, NUP107, NUP85, NUS1, NUSAP1, NXT2, OAS3, OASL, OBSL1, ODC1, ODF2, OLAH, OOEP, OPHN1, OPN1MW2, OPN1SW, OPRK1, OPRM1, OR10P1, OR52W1, OR5AC2, OR5AR1, OR5B17, OR5M3, OR5P3, OR6N1, OR6T1, OR8G5, OR9I1, ORC1, ORC3, ORMDL3, OSBPL11, OSBPL3, OSBPL7, OTOG, OTOL1, OTOP1, OVGP1, P2RX1, P2RY1, P2RY11, PACSIN1, PAFAH1B1, PAH, PAK1, PAM16, PAN2, PANO1, PAOX, PAQR3, PARL, PARP2, PARP8, PASK, PATZ1, PAX8, PBLD, PBX1, PCDHB2, PCID2, PCK1, PCLO, PCNA, PCOLCE, PCP4, PCTP, PDE12, PDE2A, PDGFA, PDGFB, PDGFRB, PDK3, PDLIM1, PDXP, PEF1, PELI3, PENK, PEPD, PFKL, PFN2, PGAP6, PGLYRP1, PHB2, PHF1, PHKA1, PHLDA2, PHOSPHO2, PI4K2B, PI4KA, PICALM, PIF1, PIGG, PIK3C3, PIK3CA, PIK3R1, PIK3R2, PIKFYVE, PIM3, PIN1, PINK1, PIP4P2, PIP5K1C, PKD1, PKD1L1, PKD2, PLA2G1B, PLA2G2D, PLA2G5, PLA2G7, PLAT, PLCB1, PLCB3, PLCE1, PLCG1, PLCG2, PLCL1, PLEC, PLEKHA7, PLK5, PLN, PLSCR1, PLXNB2, PMPCB, PMVK, PNKP, PNMA2, PNPT1, POLD1, POLE, POLE3, POLH, POLR1C, POLR2D, POLR3D, POM121C, PON1, POR, POU3F4, POU4F1, POU4F2, POU5F1, PPARA, PPARG, PPARGC1A, PPIL1, PPM1F, PPM1L, PPP1R3A, PPP2CA, PPP2R5C, PPP3CA, PPP3CB, PPP3R2, PPP6R2, PRCP, PRG2, PRKACA, PRKAG1, PRKAR1A, PRKCE, PRKCG, PRKCZ, PRKDC, PRKG1, PRKG2, PRKN, PRL, PRMT6, PROX1, PRPF19, PRPF39, PRPF6, PRRG4, PRSS21, PRX, PRXL2B, PSEN1, PSMA5, PSMA7, PSMB11, PSMB4, PSMC2, PSMC3, PSMD2, PSMD8, PSPN, PTAFR, PTBP1, PTEN, PTGER4, PTGFR, PTGS2, PTH1R, PTK2, PTK2B, PTK6, PTN, PTPA, PTPN11, PTPN2, PTPN22, PTPN23, PTPN6, PUS1, PXDN, QSOX1, R3HDML, RAB13, RAB27B, RAB3GAP1, RAB44, RAB7A, RABGEF1, RAC1, RAC2, RAC3, RAD18, RAD51D, RAD52, RAD9A, RAE1, RAET1E, RAF1, RALY, RAP1A, RAPGEF2, RAPGEF4, RASA1, RASGRP3, RB1, RB1CC1, RBBP8, RBFOX1, RBM15, RBM24, RBM7, RBMS3, RBP4, RBPMS, RC3H2, RCC1, REC114, RFC1, RFFL, RFLNA, RFLNB, RFTN2, RGP1, RHBDD1, RHOA, RINL, RIPK2, RIPPLY2, RNASE2, RNASEH2A, RND1, RND2, RNF130, RNF185, RNFT1, ROCK1, RORA, RPGRIP1, RPL10L, RPL14, RPL17, RPL26, RPL36A, RPL39, RPL41, RPP25L, RPS14, RPS18, RPS27, RPS27A, RPS4X, RPS4Y1, RPS5, RPS6KA5, RPS6KA6, RPS6KB1, RPS8, RPSA, RRAGD, RTF1, RUVBL2, RWDD3, RXRA, RYK, RYR3, S100A12, S1PR1, SACK1D, SAPCD2, SASH3, SBDS, SCAMP5, SCARB1, SCD, SCLT1, SCN2A, SCN3B, SCP2, SCYGR10, SCYL3, SDC4, SDE2, SEC22B, SEC31A, SEMA3E, SEMA6A, SEPTIN4, SEPTIN7, SERGEF, SERINC5, SERP2, SERPINA1, SERPIND1, SERPINE1, SERPINE2, SESN2, SETDB2, SFRP1, SGCD, SGO2, SGSM2, SH3BP4, SHH, SHLD3, SHOX2, SI, SIAH2, SIK1, SIK2, SIPA1L3, SIRPA, SIRT1, SIRT6, SIX1, SKIC2, SKIL, SLA, SLAIN2, SLAMF1, SLC11A1, SLC12A9, SLC15A1, SLC16A3, SLC16A5, SLC17A9, SLC18A2, SLC1A1, SLC1A2, SLC20A1, SLC22A12, SLC22A24, SLC23A2, SLC24A4, SLC26A6, SLC27A4, SLC28A2, SLC30A1, SLC30A5, SLC32A1, SLC34A3, SLC35A4, SLC35D3, SLC38A9, SLC39A7, SLC3A2, SLC44A2, SLC4A2, SLC6A11, SLC6A6, SLC6A9, SLC7A11, SLC7A2, SLC8A1, SLC8A2, SLC9A1, SLCO1C1, SMAD3, SMAD9, SMARCA4, SMARCC2, SMARCD3, SMCR8, SMO, SMPD1, SMPD3, SMURF1, SMYD2, SMYD3, SNAP29, SNAP91, SND1, SNF8, SNPH, SNU13, SNX1, SNX27, SNX9, SOAT2, SOCS1, SOD1, SOFU1, SORCS2, SOX11, SOX17, SOX9, SP3, SP6, SPACA3, SPC25, SPCS3, SPG11, SPIDR, SPINK5, SPP1, SPR, SPRY4, SPTA1, SPTAN1, SPTBN4, SPX, SRC, SRD5A1, SRD5A2, SRF, SRGAP2, SRP54, SRRM3, SRSF3, SS18L1, SSR2, ST14, ST18, ST3GAL1, ST8SIA5, STAC3, STAP1, STAR, STAT1, STAT3, STC1, STK11, STK3, STK4, STOX1, STRA6, STRAP, STRN, STX16, STX1A, STX3, STXBP3, SUFU, SULT2A1, SUN3, SUPT6H, SUV39H1, SWSAP1, SYCE3, SYDE1, SYK, SYMPK, SYNJ1, SYT1, SYT11, SYT2, SYT5, TAB2, TAF9, TARDBP, TBC1D14, TBK1, TBX2, TBX21, TBXA2R, TCAP, TCF7L2, TENT4A, TENT4B, TES, TFAP2B, TGFB1, TGFB2, TGFBR1, TGFBR2, TGM2, TGM6, TH, THBS1, THUMPD1, TIAM1, TICAM1, TIGAR, TIMP2, TINAGL1, TLE1, TLN1, TLR1, TLR2, TLR3, TLR9, TMC6, TMED10, TMEM107, TMEM131L, TMEM201, TMEM38A, TMEM38B, TMEM86B, TMEM9, TMF1, TMOD3, TMPRSS3, TMSB15A, TMTC4, TNF, TNFAIP3, TNFRSF10D, TNFRSF1A, TNFSF13B, TNFSF18, TNNI2, TOMM40L, TOMM70, TOR1B, TP53INP1, TPD52L1, TPP1, TPPP, TPPP2, TPTE, TRABD2A, TRAF1, TRAPPC4, TRAPPC6B, TREM2, TREX1, TRIB3, TRIM2, TRIM32, TRIM6, TRIM68, TRIM72, TRPA1, TRPM1, TRPM4, TRPM8, TRPV1, TRPV2, TSPEAR, TSPYL5, TTYH3, TUBA1A, TUBA1C, TUBA3E, TUBB6, TUBG1, TUSC2, TUT7, TWF1, TWF2, TWIST1, TXN, TXNIP, TYMP, UBAP1, UBASH3B, UBB, UBC, UBE2B, UBE2C, UBE2T, UBL5, UBTF, UBXN2B, UGT1A4, UGT2B4, UMODL1, UPF1, UQCC3, UQCRC2, UQCRH, USP12, USP14, USP17L2, USP2, USP28, VAMP7, VASP, VCP, VDR, VEGFA, VEZT, VGLL4, VMP1, VPS26A, VPS37A, VPS4A, VRK3, VSNL1, VTCN1, WAS, WASHC4, WDPCP, WDR1, WDR4, WDR45, WDR62, WFDC10B, WFDC11, WFDC12, WFDC5, WFIKKN2, WLS, WNK1, WNT10B, WNT16, WNT5A, WNT5B, WRAP53, WWP1, XCL1, XCL2, XDH, XIRP2, YIF1A, YIPF7, YRDC, YTHDF2, YWHAB, YWHAH, ZBTB6, ZBTB7A, ZC3H12D, ZDHHC2, ZDHHC22, ZEB1, ZFAND2B, ZFYVE27, ZIC3, ZMIZ1, ZNF24, ZNF292, ZNF502, ZNF582, ZNF648, ZP3, ZPBP2, ZSCAN4, ZW10
